Paper: PMC9196909 (part 2 of 4)
Source: Rummagene, which extracts columns of genes from supplementary tables. Genes are given as human symbols even where the study used another organism, and not in the table's order.

Column: Table1.XLSX-DOWN_Low_aSyn_Neuron_vs_ESC-Ensembl_ID
Caption: Click here for additional data file
Genes (1386): A2ML1 AARS1 AASS ABCE1 ABCF1 ABLIM1 ABRACL ABTB3 ACAD8 ACOT9 ACOXL ACSS3 ACTA1 ACTC1 ACTN1 ADAM19 ADAMTS12 ADAMTS17 ADAMTS19 ADAMTS20 ADAMTS4 ADAMTS8 ADCY2 ADGRE2 ADGRG5 ADGRG6 ADI1 ADISSP ADM ADRM1 AFF1 AFP AGPAT2 AIMP2 AK4 AK6 AKAP12 AKAP7 AKR1A1 ALCAM ALDH1B1 ALDOA ALPL AMD1 AMPD3 ANAPC1 ANKRD29 ANOS1 ANXA1 ANXA11 ANXA2 ANXA3 ANXA5 ANXA7 AP1M2 AP1S3 APELA APOBEC3B APOBEC3D APOC1 APOE APOL2 APRT ARFGEF3 ARHGAP22 ARHGAP26 ARHGAP44 ARHGAP8 ARHGEF10 ARHGEF19 ARHGEF3 ARHGEF39 ARHGEF5 ARID3B ARPC1B ARSJ ASIC2 ASS1 ATF7IP2 ATG101 ATIC ATL2 ATP1A1 ATP1A2 ATP5IF1 ATP5MC1 ATP5ME AUNIP AURKAIP1 AXL AZIN1 B3GALNT1 B3GALT1 B3GNT2 B3GNT7 B4GALT5 BACE2 BAG4 BAIAP2L1 BAK1 BAX BCAP31 BCAT1 BCL2L12 BDNF BEND4 BICDL2 BID BMS1 BNC2 BOK BOLA3 BRIX1 BSPRY BUB1 C10orf95 C13orf42 C18orf54 C1GALT1 C1QBP C1RL C1orf115 C1orf210 C3orf52 C4orf50 C6orf120 C6orf132 C6orf141 C8orf34 CABLES1 CACNA2D3 CAD CALD1 CALN1 CALU CAMKMT CAPG CAPN15 CAPRIN2 CARD11 CARMIL1 CARNMT1 CASP10 CAST CATSPERB CAV1 CAVIN1 CAVIN3 CBLC CBR1 CCBE1 CCDC137 CCDC141 CCDC169 CCDC51 CCDC80 CCDC91 CCDC92B CCKBR CCL26 CCNB1 CCNE1 CCNG1 CCT3 CCT4 CCT5 CCT6A CD109 CD164 CD24 CD2AP CD320 CD55 CD63 CD74 CD9 CDA CDC123 CDC20 CDC42EP2 CDC6 CDCA7 CDCA7L CDCP1 CDH1 CDH3 CDK18 CDS1 CDYL CEBPB CEBPZ CENPI CENPM CENPU CENPW CFAP95 CGN CGNL1 CHAF1A CHCHD10 CHCHD4 CHEK2 CHKA CHML CHODL CHPF CHRM3 CHST15 CHST2 CHST9 CHSY3 CITED4 CKMT1B CLDN10 CLDN3 CLDN4 CLDN6 CLEC3B CLIC1 CLIC6 CLMP CLPTM1L CLU CLYBL CMAS CMBL CNDP2 CNIH4 CNMD CNN2 COA6 COBL COL14A1 COL18A1 COL1A1 COL1A2 COL21A1 COL23A1 COL25A1 COL26A1 COL27A1 COL8A1 COL9A3 CORO2A COX5A COX7C CPNE4 CPNE7 CPNE8 CPQ CPVL CPXM2 CR2 CRABP1 CRB3 CRIP3 CRIPTO CRIPTO3 CRTAP CRYM CSE1L CSMD2 CTSC CTSV CTTN CUZD1 CYB5A CYB5R2 CYBA CYBRD1 CYC1 CYP11A1 CYP26A1 CYP27B1 CYP2J2 CYP2S1 DAPK2 DAXX DAZAP1 DAZL DBI DBNDD1 DCAF13 DCPH1 DCTPP1 DCUN1D5 DDIAS DDT DDX10 DDX18 DDX21 DDX54 DENND1C DENND2C DEPDC1 DESI2 DHCR24 DHRS3 DIAPH2 DISC1 DKC1 DLGAP5 DMKN DNAJC3 DNMT3B DNPH1 DOCK5 DOCK9 DOK5 DPAGT1 DPH2 DPPA4 DSC2 DSCC1 DSG2 DSP DTX3L DUSP2 DUSP6 DYSF EBNA1BP2 EBP ECE1 ECH1 ECPAS EDA EDARADD EDIL3 EEF2K EFR3A EGF EGFL7 EGLN3 EHD4 EIF2AK2 EIF2AK4 EIF2S2 EIF2S3B EIF3A EIF3B EIF3G EIF4A3 EIF4B EIF4EBP1 EIF4G1 EIF5B ELAC2 ELK3 ELOVL7 EMB EMC6 EML4 ENO1 ENPP1 ENPP5 ENTREP1 ENTREP2 EOGT EPB41L2 EPB41L4B EPCAM EPHA1 EPHB4 EPHX1 EPHX3 EPPK1 EPRS1 EPS8L2 ERBB2 ERG ERP29 ERVMER34-1 ESCO1 ESF1 ESRP1 ESYT3 ETF1 ETS1 ETS2 ETV1 ETV4 ETV5 EVC2 EXOSC4 EXOSC5 EXPH5 EZR F11R FABP3 FABP5 FAIM FAM110C FAM124A FAM149A FAM162A FAM169A FAM241A FAR2 FASTKD4 FAU FBL FBLIM1 FBXO2 FBXO27 FGD4 FGD5 FGF16 FGF19 FGF2 FGFR4 FHDC1 FHIP1A FKBP2 FKBP5 FLII FLNA FLNB FLT1 FLVCR1 FMN1 FNDC3B FOSL1 FOXA3 FOXD3 FOXH1 FOXN3 FOXO1 FRAS1 FST FSTL1 FSTL4 FTL FTSJ3 FUCA2 FUOM FUT1 FXYD5 FZD7 G3BP1 GADD45GIP1 GAL GALK1 GALNT17 GALNT3 GALNT7 GARS1 GART GASK1A GCDH GCNT1 GCNT2 GCNT4 GFER GFPT2 GFUS GGCT GINS1 GJA1 GJC1 GLB1L3 GLMP GMDS GNA14 GNG12 GNGT1 GNL2 GNPNAT1 GNPTAB GOLT1A GOT2 GPATCH4 GPC4 GPR143 GPR160 GPR176 GPR3 GPX1 GPX3 GPX7 GRAMD2B GRB14 GRB7 GRHL2 GRID2 GRIN2A GRM4 GRPR GRTP1 GRWD1 GSTP1 GTF2E1 GUCA1A GUCY2C GULP1 GXYLT2 GYPC H1-3 H1-5 H2AC12 H2AC14 H2AJ HAPLN3 HAS2 HEATR1 HELLS HERC5 HESX1 HEXB HEY2 HHLA1 HIVEP1 HJURP HK1 HK2 HLA-C HLA-DOA HLA-F HMBS HMCN1 HMCN2 HMGA1 HMGN5 HMMR HMSD HNF4G HNRNPAB HNRNPF HOMER1 HOOK1 HPN HPS1 HS3ST3A1 HS3ST4 HS3ST5 HSD17B12 HSP90AB1 HSP90B1 HSPA2 HSPA5 HSPA8 HSPA9 HSPB1 HSPD1 HSPE1-MOB4 HSPG2 HTATIP2 HTR7 HYOU1 HYPK IARS1 ICA1 ICAM3 ICMT ID1 ID3 IDO1 IER3 IFITM1 IFITM2 IFITM3 IFNLR1 IFRD2 IGFBP4 IGSF21 IKBKE IL4R IMP3 IMP4 IMPA2 IMPDH2 IPO4 IPO5 IPO7 IQGAP1 IQSEC2 IRAK1 IRAK3 IRF3 ISG15 ITGA1 ITGA6 ITGB5 ITIH5 ITM2A ITM2C ITPR1 ITPR2 ITPR3 JADE1 JADE2 JARID2 JPH1 KANK1 KAT14 KBTBD8 KCND2 KCNG3 KCNK1 KCNK5 KCNK6 KCNN2 KCNQ5 KCTD14 KCTD8 KDF1 KDR KHDC1 KIAA0040 KIAA0825 KIF1A KLHL4 KLKB1 KLRG2 KPNA2 KRT18 KRT19 KRT8 KRTCAP3 L1TD1 LAD1 LAGE3 LAMA2 LAMC1 LAMC2 LAMC3 LAMTOR4 LAPTM4A LAPTM4B LARGE1 LARGE2 LARP1 LARS1 LCK LDHA LEFTY1 LHFPL2 LHX4 LIN28A LLGL2 LMCD1 LOC128706665 LOC128706666 LPAR1 LPAR3 LPCAT1 LRAT LRBA LRP4 LRPPRC LRRC2 LRRC59 LRRK1 LSM12 LSM3 LSR LY6E LYAR LYN LYPD6B MACC1 MAK16 MAL2 MAMDC2 MAP2K1 MAP3K21 MAP3K5 MAP4 MAP7 MARVELD1 MARVELD2 MARVELD3 MATN1 MB21D2 MCM3 MCM4 MCM5 MCM6 MCTP2 MCU MDH1 MDH2 MDN1 ME1 MEA1 MED14 MELK MET METAP1 METTL13 METTL5 METTL8 MFGE8 MFHAS1 MFSD2A MGME1 MGMT MID1IP1 MIF MITD1 MIX23 MLEC MME MMP14 MOCOS MPV17L MRAP2 MREG MRPL11 MRPL14 MRPL17 MRPL28 MRPL3 MRPL32 MRPL34 MRPL37 MRPL38 MRPL4 MRPS15 MRPS2 MRPS25 MRPS26 MRPS27 MRPS30 MRPS34 MSH2 MTFP1 MTHFD1 MTHFD1L MTHFD2 MTHFS MTLN MUC3A MYBBP1A MYBL2 MYC MYH14 MYH9 MYL12A MYL7 MYL9 MYO19 MYO1C MYO1D MYO5C MYOF MYOZ3 NAA15 NACC1 NAMPT NANOG NARS1 NASP NAV2 NAXE NCAPG2 NCLN NDUFAB1 NEK8 NFE2L1 NFE2L3 NFKBIZ NGF NHP2 NIBAN1 NIP7 NIPAL1 NKX1-2 NLGN4X NLGN4Y NLN NME2 NME4 NMRAL1 NMRK2 NOC3L NOLC1 NOP10 NOP14 NOP16 NOP56 NOP58 NOPCHAP1 NPFFR2 NPM1 NQO1 NQO2 NR2F6 NR3C1 NR6A1 NRK NRP2 NSD1 NSUN2 NSUN5 NSUN7 NT5DC1 NT5DC3 NTHL1 NUCLEOLIN NUDC NUDT1 NUDT5 NUP35 OCIAD2 OCLN OLFM1 OLFML2A OLFML3 OPRD1 OSBPL10 OSBPL3 OSCAR OSTF1 P3H2 PABPC1 PACSIN3 PAICS PAK1IP1 PALD1 PALM2AKAP2 PALS2 PAMR1 PAPSS2 PAQR5 PARD6B PARK7 PARM1 PARP14 PARP9 PATJ PAWR PCDH1 PCED1B PCK2 PCNX2 PCOLCE PCOLCE2 PCSK5 PCSK9 PDCD10 PDCD11 PDF PDGFA PDHB PDIA3 PDIA4 PDIA6 PDK1 PDLIM1 PDXK PDZD2 PDZRN3 PELP1 PFDN6 PFKP PFN1 PGAM1 PHACTR2 PHB1 PHB2 PHC1 PHGDH PHLDA1 PIEZO1 PIEZO2 PIF1 PIGW PIH1D1 PIK3CB PILRA PIM2 PIMREG PIP4K2A PKP2 PLA2G12A PLA2R1 PLAAT3 PLAC9 PLCB3 PLCG2 PLD5 PLK1 PLPP2 PLS1 PLS3 PLSCR1 PLSCR3 PLXDC2 PLXND1 PMAIP1 PNO1 PNP PNPLA4 PODXL POLR1B POLR1G POLR3G POLR3K POMP POU5F1 POU5F1B PPAN PPARGC1B PPFIBP2 PPIB PPL PPM1G PPM1H PPP1CA PPP1R14A PPP1R16B PPP1R35 PPP1R3B PPP4R4 PRDM14 PRDM5 PRDX1 PRDX3 PRDX4 PRDX6 PRELID1 PRICKLE1 PRIM2 PRKAR1B PRKCH PRKCI PRMT2IP PRMT3 PROCR PRPS1 PRSS8 PSAT1 PSMA5 PSMB1 PSMB3 PSMB8 PSMD5 PSMD7 PSME2 PSME3 PTBP1 PTBP3 PTER PTGES2 PTGES3 PTGIS PTGR1 PTMA PTN PTPMT1 PTPN11 PTPN14 PTPRG PTPRU PUM3 PUS1 PUS7 PYCARD PYCR1 PYGL PYGO2 PYM1 QPRT RAB11FIP1 RAB17 RAB34 RAB38 RAB3B RABGGTB RAD50 RAP1GAP2 RARG RARRES2 RARS1 RASGEF1A RASGRF2 RASL11B RASSF3 RBFOX3 RBM46 RBM47 RBMS1 RBMS3 RBPMS RBPMS2 RCAN3 RCC2 REXO2 RFLNB RFWD3 RGL3 RGS16 RGS22 RGS9 RHBDF2 RHOD RHOH RHOV RIF1 RIPOR2 RNASEH2B RNF126 RNF135 RNF144B RNF168 RNF26 RNLS ROBO2 ROR1 ROR2 RPF2 RPL17-C18orf32 RPL19 RPL22L1 RPL29 RPL35 RPL35A RPL36 RPL36AL RPL37 RPL39L RPL8 RPLP1 RPLP2 RPP25 RPS10-NUDT3 RPS12 RPS14 RPS18 RPS21 RPS26 RPS7 RPSA RRAS2 RRBP1 RRP15 RSL1D1 RTRAF RYR1 RYR2 S100A10 S100A11 S100A13 S1PR3 SACK1F SACK1G SAE1 SALL4 SAMD12 SAV1 SC5D SCD SCGB3A2 SCLY SCNN1A SCPEP1 SDAD1 SDC4 SDF2L1 SEC24D SEL1L3 SELENOW SEMA3A SEMA3D SEMA3E SEMA6A SEPHS1 SERBP1 SERINC5 SERPINB4 SERPINB9 SERPINH1 SETD3 SFRP1 SFRP2 SFT2D1 SFXN4 SFXN5 SH2D3A SH2D4A SH3D19 SHFL SHISA9 SIGMAR1 SIN3B SINHCAF SIPA1L1 SIRAL2 SIX4 SKA3 SKIL SLC13A5 SLC15A1 SLC16A1 SLC16A12 SLC17A9 SLC1A1 SLC1A5 SLC24A2 SLC25A39 SLC25A5 SLC27A2 SLC29A1 SLC29A2 SLC2A13 SLC2A14 SLC2A3 SLC2A4 SLC35F2 SLC38A5 SLC39A14 SLC3A2 SLC43A1 SLC50A1 SLC52A3 SLC5A6 SLC6A15 SLC6A6 SLC7A1 SLC7A3 SLC7A5 SLC7A8 SLC9A7 SLC9C1 SLCO4C1 SLFN12 SLFN13 SLX9 SMAD7 SMCO4 SMOC2 SMPDL3B SNRNP40 SNRPD2 SNRPG SNTB1 SNTG2 SNU13 SNX5 SOCS1 SOCS2 SOCS3 SORD SORL1 SOX13 SP110 SPATS2L SPDL1 SPIB SPINT1 SPOCK3 SPP1 SPRY1 SPRY4 SRD5A3 SRM SRRM1 SSBP1 SSC4D SSH3 SSR3 ST14 ST6GAL1 STAC STC1 STC2 STEAP1B STEAP2 STEAP3 STIL STOM STON2 STX3 STXBP2 STYK1 STYX SUCLG2 SWAP70 SYDE2 SYK SYNDIG1 SYNE4 SYNGR2 SYNJ2 SYNPO2 SYTL2 TACC3 TACR1 TAF1D TAF4B TAF9 TAFA4 TAGLN TAGLN2 TANC1 TAP1 TAPBP TARS1 TBC1D1 TBC1D31 TBC1D4 TC2N TCERG1L TCOF1 TDRP TEAD4 TEC TEK TENT5B TERF1 TERT TES TESMIN TFE3 TFPI TFPI2 TGFBR2 TGIF1 THBS1 THBS2 THOC6 THRB THY1 TIMCC TIMM13 TIMM50 TIMM8A TIMP1 TINAGL1 TJP2 TKT TLCD1 TM4SF18 TMBIM1 TMC6 TMEM120B TMEM132B TMEM132D TMEM144 TMEM177 TMEM208 TMEM248 TMEM26 TMEM51 TMEM63A TMEM92 TMTC1 TMTC3 TNFAIP2 TNFRSF10A TNFRSF10C TNFRSF10D TNFRSF11A TNFRSF12A TNFRSF1A TNFRSF21 TNFRSF8 TNFSF11 TNIK TNNI3 TNNT1 TNNT2 TOMM40 TOMM7 TOR1A TPD52L2 TPI1 TPM1 TPM2 TPM3 TPO TPST2 TRABD2B TRAF2 TRAF5 TRAM1 TRAP1 TRIM14 TRIM22 TRIM25 TRIM6-TRIM34 TRIM65 TRIM71 TRIML2 TRIP10 TRIP13 TRIP6 TRMT112 TRNP1 TRPC7 TRPM3 TRPM6 TSLIG3A TSPO TSR1 TSR2 TTC39C TTLL12 TUBA1C TUBA4A TUBB6 TUBG1 TUFM TXLNG TXN TXNDC17 TXNDC5 TXNRD2 UBE2E2 UBE2K UBE3D UCK2 UGP2 UGT3A2 UGT8 UNC5B UNC5D UNC93B1 UQCRFS1 UQCRH UROD USO1 USP2 USP44 USP53 USP9X UST UTP20 VAMP8 VARS1 VASH2 VASP VAV3 VCL VDAC1 VGLL3 VRK2 VRTN VSIG10 VSNL1 VWDE WDFY2 WDHD1 WDPCP WDR12 WDR3 WDR43 WDR89 WFDC10B WFDC2 WIF1 WWC1 WWC2 XBP1 XPOT XRCC5 YARS1 YBX3 YIF1A ZBTB3 ZBTB44 ZC2HC1C ZC3HAV1 ZFP36L2 ZIC2 ZIC5 ZMAT4 ZMPSTE24 ZNF121 ZNF165 ZNF215 ZNF217 ZNF239 ZNF385B ZNF398 ZNF483 ZNF525 ZNF589 ZNF593 ZNF761 ZNF860 ZNF90 ZNRD2 ZSCAN10 ZWILCH ZYX

Column: Table1.XLSX-UP_High_aSyn_Neuron_vs_ESC-Gene
Caption: Click here for additional data file
Genes (1901): AASDHPPT ABAT ABCA1 ABCA10 ABCA3 ABCC9 ABHD14A-ACY1 ABI2 ABLIM3 ACAP3 ACKR1 ACKR3 ACOX3 ACTR1B ACVR2A ACYP2 ADAM20 ADAM23 ADAM32 ADAMTS6 ADAMTS9 ADAMTSL1 ADARB2 ADGRA1 ADGRB3 ADGRG1 ADGRL2 ADGRL3 ADGRV1 ADRA1A AFDN AFF2 AFF3 AFF4 AGAP2 AGBL3 AGBL4 AGO3 AGO4 AGPAT4 AHCYL2 AHI1 AIM2 AK8 AK9 AKAP11 AKAP6 AKAP9 AKR1C1 AKT1 AKT3 ALDH5A1 ALK AMER2 AMER3 AMPH AMY2B ANGPTL1 ANK3 ANKAR ANKFN1 ANKH ANKMY1 ANKRD12 ANKRD26 ANKRD36 ANKRD36B ANKRD36C ANKRD44 ANKRD46 ANKRD6 ANKS1B ANKUB1 ANTXR1 ANTXR2 AP1M1 APBA1 APBA2 APBB1 APC APC2 APLP1 APOLD1 APPBP2 APPL2 ARFGAP3 ARHGAP21 ARHGAP32 ARHGAP33 ARHGAP5 ARHGEF11 ARHGEF12 ARHGEF6 ARHGEF7 ARHGEF9 ARID2 ARID4A ARID4B ARID5B ARIH1 ARK2C ARL15 ARL2BP ARL3 ARL4D ARMC2 ARMCX3 ARMCX5-GPRASP2 ARMH1 ARMH4 ARNT2 ARPP21 ARRDC3 ARRDC4 ARSD ARX ASAP2 ASCL1 ASH1L ASRGL1 ASTN1 ASXL1 ASXL3 ATAD2B ATAT1 ATCAY ATE1 ATF2 ATF6 ATF7IP ATG2B ATL1 ATOSA ATOSB ATP11B ATP2B2 ATP2B4 ATP6V0A1 ATP6V0E2 ATP6V1B1 ATP8A1 ATP9A ATRNL1 ATXN1 ATXN7L3B AUTS2 AVIL AXDND1 B3GALT2 B4GALNT1 BACH2 BAHCC1 BAIAP2 BASP1 BAZ2B BBIP1 BCL11B BCL2L2-PABPN1 BCL6 BCL7A BCL9 BCLAF3 BCORL1 BEGAIN BICC1 BLTP1 BLZF1 BMERB1 BMI1 BMPR1B BMPR2 BNIP3L BOC BRAF BRD1 BRD10 BRINP2 BRINP3 BRWD1 BSDC1 BSN BTBD10 BTBD8 BTBD9 BTG1 BTG2 BTN2A1 C12orf60 C12orf76 C14orf132 C19orf18 C1QTNF7 C2CD5 C2orf42 C2orf72 C2orf80 C6orf118 C9orf72 CA2 CAB39L CACFD1 CACNA1C CACNA1D CACNA1E CACNB1 CACNB3 CACNG2 CACNG4 CACNG7 CADM1 CADM3 CADM4 CADPS CALCOCO1 CAMK2A CAMK2B CAMK2D CAMK2N1 CAMK2N2 CAMSAP1 CAMSAP2 CAMTA1 CAPN2 CAPN7 CASD1 CASK CBFA2T2 CBFA2T3 CBX4 CBX8 CC2D2A CCDC102B CCDC146 CCDC149 CCDC167 CCDC171 CCDC184 CCDC191 CCDC196 CCDC28B CCDC3 CCDC30 CCDC50 CCDC7 CCDC82 CCDC85A CCDC88A CCDC92 CCNG2 CCNH CCNI CCNT2 CCPG1 CCSAP CCSER1 CCSER2 CD226 CD47 CDC42EP4 CDH10 CDH11 CDH12 CDH18 CDH2 CDH20 CDH23 CDH4 CDH7 CDH8 CDK17 CDK19 CDK5R1 CDKL1 CDKN1B CDKN1C CDKN2D CDO1 CELF2 CELF3 CELF4 CELF5 CELSR2 CEP112 CEP170 CEP290 CEP85L CEP97 CERKL CERS6 CFAP251 CFAP299 CFAP36 CFAP44 CFAP54 CFAP70 CGGBP1 CHD2 CHD3 CHD9 CHGB CHIC2 CHKB CHL1 CHMP3 CHN1 CHN2 CILK1 CIRSR CKB CLASP1 CLASP2 CLCN3 CLGN CLIP1 CLIP2 CLIP3 CLIP4 CLK1 CLMN CLSTN2 CLVS1 CLVS2 CNGB1 CNIH2 CNKSR2 CNOT6L CNPY1 CNR1 CNRIP1 CNTFR CNTN2 CNTN3 CNTN4 CNTN5 CNTN6 CNTNAP2 CNTNAP4 CNTNAP5 CNTRL COL22A1 COL24A1 COL2A1 COLQ COMMD6 COPG2 CORO2B CPB2 CPE CPEB2 CPEB3 CPEB4 CPLANE1 CPLX2 CRACD CRADD CRB1 CRB2 CREB5 CREBRF CRIP2 CRMP1 CROT CRTC3 CRYZL1 CSAD CSGALNACT2 CSMD1 CSMD3 CSNK1E CSRNP2 CSRNP3 CSTPP1 CTIF CTNNA2 CTNND2 CTTNBP2NL CUBN CUEDC1 CUEDC2 CUL9 CXXC4 CYFIP2 CYP46A1 CYRIA CYTH1 CYTH2 DAAM1 DAB1 DACH1 DACT3 DAZAP2 DCAF10 DCAF5 DCAF7 DCC DCDC1 DCHS1 DCLK1 DCLK2 DCTN3 DCTN4 DCX DDHD2 DENND11 DENND1B DENND2A DENND4A DENND5B DENND6B DGKI DHX40 DICER1 DIO2 DIP2A DIP2C DISP1 DISP2 DISP3 DKK2 DLG2 DLGAP4 DLK1 DLL1 DLX1 DLX2 DLX5 DLX6 DMD DMTN DMXL2 DNAAF9 DNAH10 DNAH6 DNAI1 DNAI4 DNAJB1 DNAJB2 DNAJB9 DNAJC1 DNAJC12 DNER DNHD1 DNM3 DOC2B DOCK10 DOCK11 DOCK7 DOK6 DPF3 DPP6 DPY19L2 DPYD DPYSL2 DPYSL4 DPYSL5 DRC8 DSCAM DSCAML1 DTX1 DTX4 DUSP1 DUSP10 DUSP18 DUSP4 DUSP8 DYNC1I2 DYNC1LI2 DYNC2LI1 DYNLRB2 DYRK1A DYRK1B DYRK3 EBF1 EBF2 EBF3 EBF4 ECEL1 EDEM3 EEF1A2 EFCAB7 EFNB1 EFNB2 EFNB3 EFR3B EFS EGLN1 EGR2 ELAPOR1 ELAPOR2 ELAVL3 ELAVL4 ELFN1 ELMO2 ELOVL2 ELP4 EMID1 EML1 EML5 EML6 EMX2 ENC1 ENO2 ENOX1 ENPEP ENPP2 EPB41L1 EPB41L5 EPC1 EPCIP EPG5 EPHA3 EPHA4 EPHA5 EPHA7 EPHB1 EPHB2 EPM2AIP1 EPS8 ERBB4 ERBIN ESR2 ESRRG ETFDH EVL EXOC1 EXOC6 EYA4 EZH2 F5 FAM107B FAM110A FAM110B FAM117B FAM120B FAM13C FAM151B FAM171A1 FAM171B FAM217B FAM219A FAM219B FAM222A FAM227A FAM227B FAM228A FAM228B FAM229B FAM53B FAM89B FANK1 FAP FAT4 FAXC FBRS FBXL13 FBXL14 FBXL16 FBXL17 FBXL20 FBXL3 FBXL7 FBXO11 FBXO32 FCHSD2 FER FEZ1 FEZF2 FGF13 FGF14 FGF7 FGF9 FGFR3 FHIP2B FHL1 FHOD3 FIGN FIGNL2 FILIP1 FLRT1 FLRT3 FMN2 FMNL2 FMR1 FNBP1L FNDC3A FNDC5 FNIP2 FOCAD FOS FOXG1 FOXK1 FOXN4 FOXP2 FOXP4 FRMPD3 FRY FRYL FSD1L FSIP2 FSTL5 FUT8 FUT9 FXR2 FXYD6-FXYD2 FYN FYTTD1 FZD1 FZD3 FZD8 GAB2 GABRB1 GABRB2 GABRG2 GABRG3 GAD1 GAD2 GADD45G GAL3ST4 GALNT16 GALNT8 GALNTL6 GAP43 GAS1 GAS7 GBF1 GBX1 GDAP1 GDAP1L1 GDF11 GDI1 GDPD1 GIPR GKAP1 GLCCI1 GLI3 GLIS3 GLRB GLYATL2 GNAO1 GNAS GNAZ GNG2 GNG3 GOLGA6L10 GOLGA6L9 GOLGA7 GOLGA8A GOPC GP1BB GPC1 GPC2 GPCPD1 GPHN GPM6A GPR135 GPR137B GPR137C GPR153 GPR161 GPR162 GPR173 GPR85 GPRASP3 GPRIN1 GPSM1 GREB1L GREM2 GRIA1 GRIA2 GRIA3 GRID1 GRIK1 GRIK2 GRIK3 GRIP1 GRK4 GRK5 GRM3 GRM5 GRM7 GSDME GSK3B GSTA4 GSTM3 GSX2 GTF2A1L GTF2IRD2 GTF2IRD2B GUCY1A1 GUCY1A2 GUK1 H1-10 H2BC18 H2BC21 H2BC5 H6PD HBG2 HCFC2 HCN3 HCRT HDAC9 HECA HECTD2 HECTD4 HECW2 HERC1 HERC3 HES1 HES4 HES5 HES6 HEY1 HFM1 HGSNAT HHAT HIP1R HIPK2 HIPK3 HIVEP3 HMGCLL1 HOOK3 HP1BP3 HPCAL4 HS6ST2 HSD11B1L HSF2 HSPA12A HSPA1A HYCC2 HYDIN ICA1L ID4 IDH2 IDS IER5 IER5L IFIT5 IFT43 IFT81 IFT88 IGF2BP2 IGFBP5 IGSF1 IGSF11 IL1RAPL1 IL1RAPL2 IL6ST IL7 ILDR2 IMPG2 INA INAFM1 ING4 INSIG2 INSM1 INSYN2B INTS6L INTU INVS IP6K2 IPMK IPO9 IQCE ISL1 ISLR2 ITFG1 ITGB8 JAG1 JAK2 JAKMIP2 JAM2 JPH4 JUN JUNB KALRN KANSL1L KAT2B KAT6A KAT6B KATNAL1 KAZN KBTBD11 KCNAB3 KCNB1 KCNB2 KCNC1 KCND3 KCNH1 KCNH2 KCNH5 KCNH7 KCNH8 KCNIP1 KCNIP4 KCNJ3 KCNK10 KCNK2 KCNK3 KCNN1 KCNN3 KCNQ3 KCNRG KCTD1 KCTD16 KCTD18 KDM3A KDM5A KDM5B KDM6B KHDRBS3 KIAA0232 KIAA0408 KIAA0513 KIAA1328 KIAA1549 KIAA1549L KIAA1958 KIAA2012 KIDINS220 KIF1B KIF21A KIF21B KIF26B KIF27 KIF3A KIF5B KIF5C KIFAP3 KIRREL3 KLC1 KLF12 KLF7 KLHDC10 KLHDC8A KLHDC8B KLHL1 KLHL20 KLHL24 KLHL28 KLHL29 KLHL32 KLHL35 KLHL41 KLHL42 KLHL5 KLHL9 KMT2C KMT2E KMT5B KRCC1 KY L1CAM LAG3 LAMA4 LAMP5 LAMTOR3 LANCL2 LBH LCA5 LCOR LCORL LDB1 LDLRAD4 LEF1 LEMD1 LETM2 LFNG LGR5 LHFPL6 LHX1 LHX2 LHX5 LHX9 LIG4 LIMCH1 LIN7A LINGO2 LIX1 LIX1L LLGL1 LMBR1L LMF1 LMO1 LMO3 LNPEP LNPK LONP2 LONRF2 LPGAT1 LPIN1 LRCH2 LRFN5 LRP12 LRP1B LRP2 LRP3 LRRC27 LRRC37B LRRC49 LRRC4B LRRC4C LRRC7 LRRIQ1 LRRN3 LRRTM4 LSAMP LUC7L3 LY6G5C LY6H LYG1 LYPLAL1 LYST LZTS1 MACIR MACO1 MACROD2 MACROH2A1 MACROH2A2 MAF MAFB MAGED1 MAGED2 MAGI2 MAGI3 MAML3 MAMLD1 MAN1A2 MANEAL MAP1A MAP1B MAP2 MAP2K4 MAP2K5 MAP3K2 MAP4K4 MAP4K5 MAP6 MAPK10 MAPK4 MAPK8 MAPK8IP2 MAPKBP1 MAPRE2 MAPRE3 MAPT MARCHF1 MARCKS MARF1 MARK1 MASP1 MAST1 MATCAP1 MATCAP2 MBD5 MBIP MBNL2 MBOAT2 MCTP1 MDGA1 MEAF6 MECOM MECP2 MED13L MEF2C MEGF9 MEIS1 MEIS2 MEIS3 METRN METTL6 MEX3A MEX3B MFAP3 MGAM MGAT3 MGAT4A MIB1 MID1 MINDY3 MKRN3 MLC1 MLLT11 MLLT3 MLLT6 MMP16 MMP24OS MMRN1 MMUT MN1 MOAP1 MOK MON2 MORN4 MOXD1 MPDZ MPPED1 MPPED2 MSI1 MSI2 MTCL2 MTFR1L MTHFD2L MTMR3 MTMR4 MTMR6 MTSS1 MTTP MTURN MTUS1 MTUS2 MUC20 MVB12B MXD4 MXI1 MYCBP2 MYEF2 MYH7 MYO16 MYO5A MYO9A MYT1 MYT1L N4BP2L2 NAALAD2 NAALADL2 NACAD NALCN NARF NAV1 NAV3 NBAS NBEA NBPF1 NBPF11 NBPF12 NBPF14 NBPF15 NBPF20 NBPF8 NBPF9 NCALD NCAM1 NCAM2 NCAN NCKAP5 NCOA1 NCOA2 NCOA5 NCOA6 NCR3LG1 NDFIP1 NDNF NDRG4 NDST3 NDST4 NEDD4 NEDD4L NEFL NEFM NEGR1 NEK10 NEK7 NELL1 NELL2 NEO1 NETO2 NEURL1 NEUROG1 NEXMIF NF1 NFASC NFIA NFIL3 NFKB1 NHLH1 NICOL1 NIN NIPBL NKAIN2 NKAIN3 NKAIN4 NLGN1 NLGN2 NLGN3 NLRP1 NME7 NNAT NNT NOL4 NOL4L NOTCH1 NOVA1 NOVA2 NPAS3 NPM2 NPTXR NR1D2 NR2E1 NR2F1 NR2F2 NR4A2 NR4A3 NRCAM NREP NRG1 NRG3 NRIP1 NRP1 NRSN1 NRXN1 NRXN2 NRXN3 NSD2 NSD3 NSF NSG1 NSG2 NSMAF NTN1 NTN4 NTRK2 NTRK3 NUAK1 NUBPL NUDT3 NUMA1 NXPH1 NYAP2 OAF OLFM3 ONECUT2 OPRM1 OR2H2 ORC4 OSBPL6 OSBPL8 OSCP1 OTP OTX1 PABIR3 PACRG PACS2 PAFAH1B1 PAG1 PAIP1 PAK3 PAK5 PALLD PALM PAM PANK3 PAPPA PAPPA2 PARD3B PARP11 PARP16 PARP6 PAX6 PBRM1 PBX1 PBX3 PBX4 PCBP4 PCDH15 PCDH17 PCDH19 PCDH7 PCDH9 PCDHA6 PCDHA7 PCDHA9 PCDHGA10 PCDHGA11 PCDHGA12 PCDHGC5 PCF11 PCGF5 PCLO PCM1 PCMTD1 PCMTD2 PCNX4 PCSK1 PCSK1N PCSK2 PDCD4 PDE10A PDE1A PDE1C PDE4B PDE4D PDE4DIP PDE7B PDGFC PDIK1L PDLIM3 PDZD9 PDZRN4 PEG10 PELI2 PGAP1 PHACTR1 PHACTR3 PHC2 PHF2 PHF20L1 PHF21A PHTF2 PHYHIPL PI4KA PIAS1 PICALM PID1 PIGC PIK3C2B PIK3CA PIK3R1 PIK3R3 PJA2 PKIA PKNOX2 PLA2G6 PLAGL1 PLCB1 PLCE1 PLCH1 PLCH2 PLCL1 PLCL2 PLCXD3 PLEKHA6 PLEKHG1 PLEKHM3 PLEKHO1 PLPPR1 PLPPR2 PLPPR3 PLXNA2 PLXNA3 PLXNA4 PLXNC1 PNISR PNMA1 PNMA2 PNMA8A PNRC1 PODXL2 POGZ POLK POTEF POU2F2 POU3F2 POU3F3 POU3F4 POU6F1 POU6F2 PPARGC1A PPFIA2 PPIP5K2 PPM1D PPM1E PPM1K PPM1L PPP1R12B PPP1R1A PPP2R3A PPP2R5B PPP3CB PPP3CC PPP4R1 PRAF2 PRDM11 PRDM16 PRDM2 PRDM8 PREPL PRH1 PRKACA PRKACB PRKAR1A PRKAR2B PRKCE PRKD1 PRKN PRMT2 PRMT8 PROX1 PRR14 PRR4 PRRC2B PRSS23 PRSS27 PRTG PSD PSD2 PSD3 PTCH1 PTCHD4 PTEN PTGR3 PTMS PTPN5 PTPRD PTPRM PTPRN2 PTPRO PTPRQ PTX3 PUM2 PURG PVALEF PYGO1 QKI RAB11FIP3 RAB14 RAB22A RAB24 RAB27B RAB2A RAB30 RAB3A RAB3C RAB6B RAB8B RAB9B RABL2A RADX RAI1 RAI2 RALGAPA1 RALGAPA2 RALGDS RALYL RAPGEF2 RAPH1 RARB RASA1 RASA2 RASA4B RASSF2 RB1 RBM23 RBM4B RBM5 RC3H1 RC3H2 RCOR3 REEP1 RELN REM2 REV3L RFK RFLNA RFTN2 RFX2 RFX3 RFX4 RGL1 RGMA RGMB RGS12 RGS2 RGS20 RHOB RHOBTB2 RHOBTB3 RICTOR RIMBP2 RIMS1 RIN2 RING1 RIOK3 RIPOR1 RNF103 RNF11 RNF130 RNF144A RNF146 RNF150 RNF157 RNF169 RNF180 RNF182 RNF185 RNF19A RNF24 RNPC3 ROBO1 ROPN1L RORB RPAIN RPS6KA5 RRAGB RSBN1 RSPH3 RTL5 RTL6 RTN1 RTN4RL1 RUFY3 RUNDC3A RUNDC3B RUNX1T1 RUSC2 S1PR1 SAMD14 SAMD5 SAMTOR SANBR SARAF SARM1 SCAMP5 SCAPER SCARB2 SCCPDH SCD5 SCG2 SCGN SCML1 SCML4 SCN2A SCN3A SCN3B SCOC SCRG1 SCRN3 SCRT1 SCUBE1 SCUBE3 SCYL2 SDCCAG8 SDK1 SDK2 SEC31B SECISBP2L SEMA3C SEMA5B SEMA6D SENP7 SEPTIN11 SEPTIN3 SERAC1 SERINC1 SERTAD2 SESN1 SESN3 SESTD1 SETBP1 SETD7 SEZ6L SGCD SGCE SGCZ SGIP1 SGSM2 SH2D3C SH2D4B SH3BGRL SH3BP5 SH3PXD2A SH3RF1 SHANK1 SHC2 SHF SHOC2 SHROOM3 SHTN1 SIAH3 SIK2 SIM1 SIPA1L2 SIRT2 SIX3 SKIDA1 SLAIN1 SLAIN2 SLC10A1 SLC10A7 SLC16A14 SLC16A9 SLC17A6 SLC1A2 SLC1A4 SLC25A12 SLC25A51 SLC25A53 SLC30A4 SLC30A4-AS1 SLC32A1 SLC35F1 SLC3A1 SLC44A5 SLC45A2 SLC4A10 SLC4A4 SLC4A5 SLC4A8 SLC6A1 SLC6A16 SLC6A7 SLC7A9 SLC8A1 SLC8A3 SLC9A9 SLC9C2 SLCO1B1 SLCO5A1 SLIT1 SLIT2 SLITRK1 SLITRK2 SLITRK3 SLITRK5 SLITRK6 SMAD9 SMAP2 SMARCA2 SMARCC2 SMARCD3 SMARCE1 SMDT1 SMIM14 SMIM18 SMIM8 SMPD1 SMPD3 SMURF2 SNAP25 SNAP91 SNCAIP SNRK SNRPN SNTG1 SNX13 SNX4 SOAT1 SOBP SORBS2 SORCS3 SOS2 SOX1 SOX11 SOX21 SOX3 SOX4 SOX5 SOX6 SOX9 SP8 SPAG16 SPAG6 SPAG9 SPAST SPATA7 SPEF2 SPEN SPESP1 SPIRE1 SPMIP6 SPSB3 SPSB4 SRCIN1 SRGAP1 SRGAP3 SRRM3 SRRM4 SRSF12 SSBP2 SSH2 SST ST18 ST3GAL3 ST6GAL2 ST6GALNAC5 ST7 ST8SIA1 ST8SIA2 ST8SIA4 STAG3 STAM2 STAU2 STK39 STMN2 STMN4 STRIP1 STX12 STX7 STXBP1 STXBP5 SUSD6 SVBP SVOP SWT1 SYBU SYCP2 SYNE1 SYNE2 SYNJ1 SYNRG SYP SYT11 SYT13 SYT16 SYT17 SYT5 TACC1 TAFA1 TAFA2 TAGLN3 TANC2 TAOK1 TAOK3 TAS2R4 TASOR TBC1D12 TBC1D19 TBC1D9 TBCK TCAF1 TCEAL1 TCIM TCTN1 TECPR1 TENM2 TENM4 TERF2IP TESK1 TET2 TET3 TEX29 TGFB2 TGFBR1 THAP12 THAP6 THBS3 THRA THSD4 THSD7A TICAM2 TIMP2 TLCD3B TLE1 TLE4 TMEFF1 TMEFF2 TMEM106C TMEM121B TMEM131 TMEM14A TMEM150C TMEM169 TMEM170B TMEM175 TMEM178B TMEM186 TMEM196 TMEM232 TMEM255A TMEM263 TMEM35A TMEM47 TMEM59 TMEM59L TMOD2 TMPRSS11A TMPRSS11D TMSB15A TMSB15B TMTC2 TMX4 TNFAIP1 TNFRSF19 TNKS TNRC18 TNRC6C TOGARAM1 TOM1L2 TOP2B TOX TOX3 TP53BP1 TP53I11 TP53INP1 TPPP TPTE2 TRAFD1 TRAK1 TRAPPC11 TRAPPC9 TRDMT1 TRHDE TRIM2 TRIM24 TRIM36 TRIM44 TRIM67 TRIM8 TRIM9 TRIO TRIQK TRMT9B TRPS1 TSC22D1 TSHZ1 TSHZ2 TSPAN11 TSPAN18 TSPAN5 TSPAN7 TSPOAP1 TSPYL2 TSPYL4 TSTD2 TTBK1 TTBK2 TTC28 TTC3 TTC33 TTC7B TTC9B TTLL1 TTLL11 TTLL3 TTLL9 TTYH1 TUB TUBA1A TUBB3 TUBGCP4 TULP4 TUT4 TXNDC16 TXNIP UBAP1L UBC UBE2E3 UBE2J1 UBE2QL1 UBE3A UBL3 UBR3 UCN ULK2 UNC13C UNC5C UNC79 UNC80 USP11 USP20 USP3 USP30 USP33 USP40 USP47 VANGL2 VASH1 VAX1 VAX2 VCAM1 VCAN VEPH1 VEZF1 VEZT VIM VIPAS39 VPS13B VPS13C VPS16 VPS28 VPS39 VPS45 VPS50 VPS54 VWC2 WASF3 WASHC3 WBP1L WDFY3 WDR13 WDR17 WDR26 WDR31 WDR47 WDR7 WDR86 WIZ WLS WNT2B WNT5B WNT7A WSB1 XKR4 XKR7 XPA XPR1 XRN1 XRRA1 XYLT1 YAE1 YAF2 YIPF4 YIPF7 YPEL1 YPEL2 YWHAQ ZBED4 ZBED6 ZBTB10 ZBTB16 ZBTB18 ZBTB20 ZBTB26 ZBTB41 ZBTB46 ZBTB5 ZBTB6 ZBTB7C ZC2HC1A ZC3H12C ZC3H6 ZC3H8 ZCCHC12 ZCCHC14 ZDHHC15 ZEB1 ZEB2 ZFAND3 ZFAND5 ZFHX2 ZFHX3 ZFHX4 ZFP90 ZFPM2 ZFTA ZFY ZFYVE16 ZHX1-C8orf76 ZHX3 ZKSCAN1 ZKSCAN2 ZMAT1 ZMIZ1 ZMYND11 ZNF117 ZNF148 ZNF197 ZNF24 ZNF248 ZNF25 ZNF254 ZNF292 ZNF318 ZNF32 ZNF333 ZNF337 ZNF345 ZNF362 ZNF382 ZNF407 ZNF428 ZNF429 ZNF436 ZNF438 ZNF446 ZNF451 ZNF462 ZNF467 ZNF491 ZNF516 ZNF518A ZNF518B ZNF521 ZNF528 ZNF536 ZNF568 ZNF577 ZNF583 ZNF606 ZNF608 ZNF609 ZNF618 ZNF627 ZNF638 ZNF703 ZNF704 ZNF711 ZNF782 ZNF800 ZNF804A ZNF804B ZNF821 ZNF84 ZNF853 ZNF862 ZNF880 ZNF883 ZNF91 ZSCAN18 ZSCAN23 ZSWIM5 ZSWIM6
